Paper: PMC11373733 (part 4 of 4)
Source: Rummagene, which extracts columns of genes from supplementary tables. Genes are given as human symbols even where the study used another organism, and not in the table's order.

Column: ABR-13-34_Suppl1.pdf-277-NBPF9
Genes (33): AKAP17A ANAPC15 C1orf56 CCDC82 CEP164 CEP250 CHORDC1 DMTF1 DNAJC7 DRICH1 ELP1 FANCG GARIN1A HAUS8 KATNA1 KCNJ14 MED4 MUS81 NFS1 NLRP1 PABIR2 PTCD3 RRP1B SNRPA SNW1 SSBP1 TARBP1 THAP3 TMCO6 TMEM259 TRMO ZNF385C ZNF684

Column: ABR-13-34_Suppl1.pdf-278-TIGD1
Genes (33): ANAPC11 BANF1 BRAT1 BUD13 C14orf93 C19orf44 C22orf15 CATSPERQ CCDC191 CFAP410 CLEC2D CLHC1 CNTROB DDX11 DHX34 DRC8 EDF1 FN3KRP GGCX HEXIM2 IGIP ITGB3BP MTG1 NOP58 OVCA2 PIGBOS1 PPIE PSMG1 RASSF1 RPL35 SWI5 TRAPPC2L WHR1

Column: ABR-13-34_Suppl1.pdf-279-TRIM52
Genes (37): ARHGAP27 BGLAP C21orf58 CCDC159 CCT7 ENY2 GUCA1B HARS2 ITFG2 JMJD6 KANSL3 LY6G5C MRPL2 MRPL22 MTHFSD MTIF3 MYH7B N4BP2L2 PAN3 PFDN6 PNKP RABEP2 RPL34 RPS25 SEC22A SH2B1 TMSB10 TVP23C VPS9D1 WDR5 ZNF316 ZNF451 ZNF607 ZNF652 ZNF780B ZNG1C ZNG1F

Column: ABR-13-34_Suppl1.pdf-280-MAGOHB
Genes (35): ALG10 ANKRD36 ANKRD36B ARPC5L C20orf96 CCDC88B DLEC1 FAM133B GLI4 GPS1 HSDL1 LIN52 MBD3 METTL22 MRPL41 MRPL9 MSH5 MXD3 NBPF8 NSRP1 NUP85 OVGP1 POLE RPL37A RPL5 RPL6 SLC25A35 SNRPB2 TADA2A TEDC1 VRK1 ZCCHC8 ZNF177 ZNF721 ZNF783

Column: ABR-13-34_Suppl1.pdf-281-SRP19
Genes (29): ALKBH2 AP2S1 ATP5PF CCDC57 CCDC61 CEACAM19 CFAP20 INPP5E MRPL53 MTERF2 NAGK PEX14 PLPPR3 PRPF38A PSMD4 RBM34 RELL2 RFC2 SDHAF2 SEM1 SLC9A5 SRR TBCD TBX19 TRIM66 TRIT1 UQCRB WDR86 ZNF547

Column: ABR-13-34_Suppl1.pdf-282-ACAD8
Genes (31): AHSA1 ANKRD26 ATPAF2 AURKAIP1 BUD23 CFAP44 CSKMT CSPP1 DPH1 EMC6 EXD3 FKBP2 HMGN2 LRSAM1 NOP2 PHLDB3 POC5 PPP1R7 PPP3CC PPP4R3A SCAI SLC4A5 SOD1 SPDYE5 SPMIP11 TFPT TMEM18 VPS29 ZBTB35 ZNF121 ZNF600

Column: ABR-13-34_Suppl1.pdf-283-ZNF138
Genes (33): AK6 ARGLU1 ASMT BBIP1 C17orf75 CCDC167 CPSF6 DDX47 EXO5 FBXL15 GEMIN6 GINS3 GSTZ1 INO80C IQCC LIMD2 LIPT1 MAGOH MFSD8 MRNIP MRPS33 NAA16 NPIPA2 PABPC1L PDXK PET100 RIOK1 RPA2 TXNL4A UPF3B WDR6 ZMYND19 ZNF326

Column: ABR-13-34_Suppl1.pdf-284-SNRPD2
Genes (36): ABCF2 ACAT2 ACBD6 ARFGAP1 ASB3 ATP5MJ CARMIL2 CCDC66 CEP295 COPS3 DDX42 DHODH GET1 IFI27L1 LIN37 LRWD1 MRPL16 NAA40 NAP1L1 NDUFV1 NGLY1 NPIPA7 NPIPA8 NXT1 PCED1A POGLUT1 RBIS RPL23 RPS7 SIGIRR SNX22 TIMM21 TRMT13 TSC1 WDR73 ZNF117

Column: ABR-13-34_Suppl1.pdf-285-LOC107986
Genes (33): AATF ABCA7 ACADVL ARMH1 BUD31 C1orf74 CPSF3 CSNK2B EIF3F GOLGA6L9 GON7 GSAP H2AJ KAT5 MAP4K2 MORN3 MRPS18C NFYC NR2C2AP OFD1 OGFR POLB PTRH2 RRP12 SLC25A14 STRADA SYCP3 TJAP1 TRAPPC5 WASHC1 ZNF394 ZNF431 ZSCAN9

Column: ABR-13-34_Suppl1.pdf-286-CCNB1IP1
Genes (34): CCHCR1 DDIT3 DGUOK EXOG FADS3 GSDMD H2AC20 H2AZ1 IKBKG KCNMB3 LENG9 LRRC69 MRPS28 NOL9 NR2C1 OGA OXER1 PAAF1 PASK PFDN2 PIF1 POLR2I RBM4B RGL4 SAT2 SLC15A2 STK36 UBA52 USE1 UXT YARS2 ZFYVE19 ZNF251 ZNF653

Column: ABR-13-34_Suppl1.pdf-287-AGBL2
Genes (38): ACTR3B AIMP1 APTX C10orf88 CENPO CIRSR ELOC EXOC3L1 FAM184B FAM228B FAM53A FNTA GOLGA6L4 GP1BA GPBP1 GRTP1 HEMK1 KPNA5 MRPL11 MZF1 NDUFA12 NME9 OXLD1 PDZD7 POLL PSMA3 PSMC1 PUS1 RAD51C RBM8A RTRAF SAAL1 SLC6A16 SRSF10 STIP1 ZBTB1 ZMYM6 ZNF789

Column: ABR-13-34_Suppl1.pdf-288-ZPR1
Genes (38): ABCF3 ACOT13 COX4I1 CSTF3 CUTC DNAJC8 DNTTIP2 DYNLT2B ERAL1 FHOD1 HNRNPA3 HYPK IL20RB LBHD1 MALSU1 MED11 NOL12 OGT PARL POLE4 POMT2 PPM1G PRR22 RC3H1 RSAD1 RSPH4A SS18L1 STKLD1 TGIF2 TRAPPC2B TRMT10C TRNT1 TYK2 ZBED11 ZNF410 ZNF419 ZNF439 ZNF84

Column: ABR-13-34_Suppl1.pdf-289-TRMT11
Genes (36): CCT4 CDK11B DDB2 DDX27 EOLA2 GKAP1 HNRNPC HYI IFRD1 IWS1 LCMT1 LSM7 LYAR MAN1B1 MAPK11 MED10 MRPL32 MRPS26 MYBBP1A NFATC2IP NFKBID POLM PSMA2 PWWP3A RNF138 RRP15 SAXO4 SLC75A1 SMYD5 SNUPN TFB1M THOP1 TMEM160 UTP11 XCL1 ZNF738

Column: ABR-13-34_Suppl1.pdf-290-RUFY1-AS1
Genes (36): AARS2 BCAS2 BTNL9 CAPRIN2 CDK11A DBNL DCUN1D2 DDX10 GDI1 IFT25 INTS15 INTS4 MAP6D1 MBD2 PRG4 RFXANK RPSA2 TAF7 TBC1D17 TFAP2E TIMM8B TMEM39B TPRKB TRIM39 UBE3D UNK UQCC6 VPS33B WDR53 ZNF248 ZNF7 ZNF75A ZNF77 ZNF841 ZRANB2 ZSCAN30

Column: ABR-13-34_Suppl1.pdf-291-PGAP2
Genes (41): ACAP1 C11orf21 C8orf58 CAPN12 CATSPERG CCDC137 CCDC28B CIMIP2B COLQ CYTH2 DEF8 DGCR6 DIS3L2 GABPB1 GPR62 HESX1 HSF4 IAH1 IL15 LSM6 LYRM4 MALT1 METTL5 MICAL1 MRE11 MRPL27 MRTO4 NACA NOL8 NPIPA3 OTUD3 PARK7 PPP5C RAD9A RNFT2 RPP21 RPS4X SPTBN5 WDR46 WRAP73 ZNF160

Column: ABR-13-34_Suppl1.pdf-292-NOPCHAP1
Genes (36): ACTR5 ANGPTL6 C16orf46 CCDC9 CHLSN CHRNE COMMD6 DNASE1 DTNBP1 GDPD5 GGA2 GPATCH3 HDAC10 HINFP HSD17B7 L3HYPDH LIME1 LYPLAL1 MDP1 MIX23 MRPL51 NAA10 NOAZFP NOC3L NPRL2 NUP93 PAGR1 RBBP6 RNF166 RPL21 RPS27A RPS3A SURF1 TNFRSF14 YPEL1 ZNF83

Column: ABR-13-34_Suppl1.pdf-293-C4orf46P3
Genes (32): ASB6 ATP5F1E CDC34 CFAP418 CNPY3 COMMD3 COQ3 DAZAP1 DCXR DNAJC2 DRC2 ELAC2 IST1 MAD2L2 MTERF4 NSMCE4A PCED1B PFDN5 PFN4 PPHLN1 PRKCSH PSMC3IP QSOX2 RABEPK RPL37 RUBCN SLC7A6 SNRNP25 TMEM74B TMEM91 TSLIG1 ZFYVE27

Column: ABR-13-34_Suppl1.pdf-294-CEP78
Genes (42): ANKLE2 CCDC150 CEBPZOS CHMP7 CHTOP CMC4 COX17 CUEDC2 DUT ELP5 FAAP100 FIBP HNRNPA1 INO80D INPP5B LIAS LRRC23 MAP3K12 MIS18A MRPL1 NCBP2 NDUFA3 NDUFS3 NEK3 NOP16 RAB4B RHPN1 RPS14 RPUSD4 SET SSB STX4 TBC1D3F TBCC TMUB2 TRAPPC1 TTC17 USP45 VARS2 VMA12 WSB1 YJU2

Column: ABR-13-34_Suppl1.pdf-295-NIT2
Genes (41): ABHD16B ACAP3 ANKLE1 ATG101 CCAR2 CCT8 COA8 DDX31 DIPK1B EML6 FAM227B FASTK GATD1 GOLGA8J HIKESHI HMGB1 HNRNPL IDH3B INTS3 INTS6L MAK MEA1 MED27 MIGA2 NDUFA2 NDUFB9 POLA2 POLD1 PPIL3 RBM22 RBMX2 RPS6 SGSM2 SP140L SSNA1 TRAF2 TRPV1 TUBGCP6 VRK2 ZNF563 ZSWIM7

Column: ABR-13-34_Suppl1.pdf-296-SCRN2
Genes (39): ADPRS BRMS1 C19orf53 CCDC81 CCER2 CINP CREBZF DCAF4 DUS3L EFHC1 ENGASE ENOSF1 LONP1 METTL1 METTL18 MIS12 MKNK1 MRM2 MRPS15 MTPAP MUTYH MZT2B NUP88 PRR14 RASA2 RGS12 RSL1D1 SCAND1 SCNN1D SERGEF SMIM20 SNU13 TSPYL2 UQCC4 WBP4 YTHDC1 ZNF300 ZRSR2 ZSCAN16

Column: ABR-13-34_Suppl1.pdf-297-CCDC77
Genes (36): ARG2 C11orf98 CARS1 CDK5RAP2 EDC4 EML5 FOXH1 FRG1 GCDH HDDC2 LSM8 MC1R MVD NFKBIZ ODAD4 PFN1 POLI POLR2J POLR3F PSMA1 PSMB4 RGL2 RPF2 RPL11 RPL28 RPS13 RRP36 SLC5A10 STMN1 TOMM20L TRAF1 TRAPPC2 TTC31 UHRF2 YAF2 ZBTB32

Column: ABR-13-34_Suppl1.pdf-298-RASL10A
Genes (37): ALKBH1 ANP32E BRD7 CD72 CFAP96 DHX30 DRD4 EIF4A1 EIF4EBP3 FDX2 GPC2 GTF3A GTF3C5 HEATR4 HMGB2 ING1 KCNG2 LRRC37B MZT2A NME3 PCYOX1L PPP2R2D PSMD7 RFC4 RPL32 SS18 SS18L2 STK11IP TOP3A TRIAP1 TRMT112 TSFM TSPAN32 ZNF10 ZNF233 ZNF589 ZNF90

Column: ABR-13-34_Suppl1.pdf-299-RCOR3
Genes (28): ALX3 ANKRD24 ARFGAP2 ATRAID ATRIP BRIX1 CABYR CCDC124 CELF3 CUL9 DRAP1 IDH3G IKBKB JMJD7 LRRC45 MNAT1 MRPL21 NDUFC1 NSMCE1 NTAQ1 PSMB7 SLC4A1AP TCHP TREX2 TTF1 UBE2J2 VHL ZNF48

Column: ABR-13-34_Suppl1.pdf-300-NLE1
Genes (36): ACD ANP32A ATAT1 CLEC18A CLMB CRIPT DERL2 DRC3 EGLN2 EIF3B GPATCH4 GRPEL1 MBD1 METTL26 MKS1 NELFE NOL7 NOXRED1 OSGEPL1 PAQR6 PARP10 PMPCB POLR2L RGPD1 RPL13A RPL35A RPS11 RSRP1 SPAG8 TIA1 WDR18 ZBTB40 ZNF107 ZNF444 ZNF688 ZNF805

Column: ABR-13-34_Suppl1.pdf-301-LOC107984
Genes (37): ABCB7 ABHD10 ACAD11 AP5Z1 CCNH CDKN2AIP CEP83 FSIP1 GAR1 GET4 GNL2 GOLGA6L1 GPN2 HDHD2 HSD17B10 KARS1 LYSMD4 MARCHF9 MRPL23 MRPL58 MRPS24 NDUFB6 NPHP3 PES1 POLR1H POMP PSPC1 RPGR RPS8 SLC25A19 TENT2 TOMM7 TRAF5 VPS53 ZNF235 ZNF799 ZNF830

Column: ABR-13-34_Suppl1.pdf-302-SMN1
Genes (34): ARL17A C18orf54 CNOT2 DBH DND1 ECHDC2 FBXO44 GALT GLA GPX4 IFI27L2 IRAK4 ITPA MRPS2 MTRES1 MYG1 NBPF15 NDUFA10 PHYKPL PLCG1 POLR2F RFC5 RNF146 RO60 RPL14 RPL19 SLC19A1 SLC3A2 SRRM5 TAMM41 TRUB2 WDR91 ZC3H11A ZNF354A

Column: ABR-13-34_Suppl1.pdf-303-R3HCC1
Genes (37): ATP5MC2 C15orf40 CDC25B CNEP1R1 CPAP CXCR5 DDHD1 DDX50 FAU GNL1 GOLGA8H GRPEL2 HIRIP3 ING2 IP6K2 LCN10 MAPKAPK5 METTL25 MMAB NAPSA NDUFS6 NDUFS8 PDCD5 PEF1 PRPF40B RHEBL1 RUVBL2 SLFNL1 SMU1 SRP14 STAC3 TMEM216 TNNI2 USP20 ZNF222 ZNF577 ZNG1B

Column: ABR-13-34_Suppl1.pdf-304-EPB41L4A-
Genes (35): AGBL3 ARHGEF39 BORCS8 CA4 CCDC18 CDH24 CDKN2D CENPX COX5B COX6C DAGLB EEF1E1 FAIM HPF1 MCMDC2 MIB2 NBPF20 NDUFV2 PPP1R35 PSMA4 RNF31 ROMO1 RPS19BP1 S100PBP SELENOK SSRP1 TAPT1 TMEM186 TMX3 TOMM6 TRAPPC6B ZFAND2B ZNF302 ZNF433 ZNF497

Column: ABR-13-34_Suppl1.pdf-305-TDP1
Genes (31): ACAD10 ANKRD10 ARPC4 CARD8 CCNE2 CDAN1 CEP290 CHEK2 DOHH EIF2B3 ERCC5 FBXO24 GLIPR1L1 HSPBP1 LRRFIP2 METTL6 MRPS11 NSUN2 PACRGL PJVK RETREG3 RPL27A RUFY2 SPIN2B SYMPK TACC3 TMEM107 TMEM178A TXNL1 ZNF519 ZNF836

Column: ABR-13-34_Suppl1.pdf-306-LOC112268
Genes (35): AMIGO3 CBX8 CCNT2 CFAP45 CHAF1B COX14 DDX5 DNAJC9 DRC4 GRAP GSTM2 HAPSTR1 HSD17B3 LIN7B MRPL50 NDUFB11 NDUFB2 NELFA NQO2 NTMT1 NUDT7 POLD2 POLR1C RGPD2 SCAF4 SMG9 TBC1D13 THOC6 TMEM42 TTN UTP3 VAMP1 ZCCHC17 ZNF274 ZNF546

Column: ABR-13-34_Suppl1.pdf-307-ZNF428
Genes (32): AGAP9 DDX28 FHIP2B GTF2B GTF2F2 HINT1 KRABD5 KRTCAP2 MAPKAPK5 METTL4 MMACHC MRPL38 MTO1 NIPSNAP3B NSFL1C NUCLEOLIN NUFIP1 PIGG POLR1E RNFT1 RPL13 RPS24 RPS6KB2 RTTN SAMD1 SF3B5 TOMM5 TRMT10B UBAC1 ZBTB49 ZCCHC10 ZNF786

Column: ABR-13-34_Suppl1.pdf-308-ANKRD37
Genes (39): ADRM1 ARMC5 BCCIP CDC26 CIRBP COA5 DDX23 DMAC1 DTYMK DUS1L EEF1G EIF2D EIF5A GGA1 GMFG KHDRBS1 KRABD4 LARP7 LRCH4 LRRC34 MASP2 NDUFAF5 NFU1 PIH1D2 PITHD1 PPP4R2 RNF34 RPL29 RPL3 SHLD1 SLC20A1 SUMO3 TANK TMEM243 TRA2B UBTF URGCP XPA ZFTRAF1

Column: ABR-13-34_Suppl1.pdf-309-SHISA8
Genes (39): BRK1 CD40 CEP152 CNTRL CPNE1 CTU1 DDX19B DENND4B ING3 LCN12 LRPAP1 LRTOMT LSM1 MRPL47 MTX2 NOC2L NSA2 NTHL1 PIGL POLR2H PPCDC RAC3 RFX3 RNF167 RPL31 RTEL1 SHOC1 SLC66A1 SLX4IP SMIM10L1 SMPD4 STUB1 STX10 TFEB TMEM223 TUBB1 ZMAT1 ZNF571 ZNF587B

Column: ABR-13-34_Suppl1.pdf-310-SLC12A5-A
Genes (29): ABCA5 ARF5 CHCHD6 DDX20 DEDD EIF4A3 FAAP20 HSF2 LIG1 LSM2 MAP3K8 MEF2B MEMO1 MFSD2B MRPS34 ORC3 PDAP1 PSTK RPS18 RRP8 RSL24D1 RXRB SLC25A38 SMYD3 TF TRIM28 WDR75 XRCC1 ZBTB14

Column: ABR-13-34_Suppl1.pdf-311-NUP42
Genes (36): ADGRL2 AKAP1 ARHGAP4 BCO2 C2CD4D CATSPER2 CDC7 CFAP92 DCST2 DHX16 EIF1AD FBXO8 GDA IER3IP1 ISCA2 ITM2B KAT8 MCRS1 NAXD NDUFB7 PATL2 POLR2K RGPD8 RGS5 RPP38 RYR2 SPACA6 TIMMDC1 TM7SF2 TMEM218 TOP1MT TOR1AIP2 UAP1L1 UBE2B USP25 WDR89

Column: ABR-13-34_Suppl1.pdf-312-HHLA2
Genes (44): AADAC ABCB1 ADCY7 ANKS4B ARSJ ASB5 BMP2 C19orf33 CD300LB CD4 CERK CHST7 CYP1B1 ERLIN2 FAM168A FBXO28 GLMP GPR15 GRHL2 HEPH IGFBPL1 KIF26B KMT2A LAMA3 LIMA1 MIPEP MUCL3 MYCBP2 MYORG PARP9 PDZD2 PI4KA PID1 PIGR PLCB1 PRRC2B PSAP RETREG2 RREB1 SDCBP2 SYTL5 THRA TLDC2 WWC2

Column: ABR-13-34_Suppl1.pdf-313-NUDT21
Genes (40): ADGRG1 ATMIN ATP11A CD276 CHGA CORO2A CRISPLD1 DGKB DSP EVI5L FAM3D HS3ST1 IL1RN ILDR1 KCNIP1 LATS2 LRP11 MAP7 MBNL2 NAALADL2 OAS2 PADI2 PHKA1 PJA2 POLR2A PPIC PTPN14 RAB2A RET SDR42E1 SEMA3B SFRP4 SKI SRMS TM2D2 UBAP1 VWA8 ZBTB4 ZNF627 ZZEF1

Column: ABR-13-34_Suppl1.pdf-314-MID2
Genes (38): ACSL4 ADCY2 ADGRE3 APOL6 ATRX CAPZA2 DAGLA DTX3L GKN2 HCCS IFNAR1 JCAD KANK1 KRT80 MBP MCU MISFA MOGAT2 NCOA6 NLGN1 OVOL2 PCSK5 PIK3R4 PSAPL1 RBFOX2 RYBP SCN7A SEPTIN3 SGSM1 SSPN TIPARP TMEM181 TRPM4 USP33 VAT1L VWC2 WFDC1 ZDHHC24

Column: ABR-13-34_Suppl1.pdf-315-KIF5B
Genes (39): ADSS2 AKR1B10 AKR7A3 ANKRD22 ARHGEF5 ARL2BP AXL C1orf210 C2orf72 CHST5 CTSK DDX60L DLAT DPYD EPHA7 EPN3 GLP1R IFT70A IGSF9B KCNH2 KCNK3 LACC1 PDPN PDXP PGAP1 PLEKHA7 PNMA2 PRUNE1 RPS28 SMPDL3A SPPL2A TJP2 TMED2 UGT1A9 USH1C WDTC1 WNT2B XKR6 ZNF852

Column: ABR-13-34_Suppl1.pdf-316-LGALS9B
Genes (41): ABHD17C ADAMTSL3 ARF4 CALHM2 CAPRIN1 CARD10 CILP COL4A5 ENPP6 GABRP GRIN2A GXYLT2 KLHDC7A KPNA7 LMLN LRFN5 LTBP4 MAP3K2 MSRB3 MT1G NAV1 NELL1 PCDH7 PDE1A PDE4DIP PIK3R2 PODN PRKCE ROR2 SIPA1L1 SLC25A46 SLC30A6 SPDEF SYNPO2 TM4SF20 TTC39A TTLL12 UTRN ZMYND15 ZNF469 ZNF516

Column: ABR-13-34_Suppl1.pdf-317-PALLD
Genes (39): ABCC3 ARHGAP31 C5orf24 CD109 CDHR2 CLDN4 COL5A1 DES EPHB4 HMGCS2 IGSF3 ITGA8 KIDINS220 LGALS9C LMO7 LRRC57 MARVELD2 MYH11 NALF2 NEGR1 P2RY1 PLA2G4F PRKACA PRR16 RAP2A REG1A RORB SLC18A2 SMARCC1 STXBP6 TACR2 TP53INP2 UBFD1 UGT1A3 UHMK1 VWA7 WDR7 WWTR1 ZCCHC14

Column: ABR-13-34_Suppl1.pdf-318-SIPA1L2
Genes (43): AIDA APOL1 ATP8B4 CDC42EP1 CRKL CYB561 CYP51A1 DQX1 DSG2 ELAPOR1 F5 FBXL17 FLG FLNC GATA4 GCNT1 IFI6 KCNJ12 MAP4K3 MISP MSANTD4 MYLK NBEA NDST1 NEDD9 NFE2L1 P4HA1 PCDHGB7 PDE7B POGLUT3 POLR2M RAB11FIP1 SEC22B SHB SLC6A8 SST STK32A TCTA TMEM64 UGT1A6 ZBED3 ZNF436 ZNF724

Column: ABR-13-34_Suppl1.pdf-319-NNT-AS1
Genes (39): ANG AP4E1 ATP6V1A C1QB CGREF1 DAAM2 DENND4A FBLN1 GALNT3 GFRA1 GPX2 HIPK2 KAT2B KIAA0040 LGMN MAP3K21 MARF1 MET MST1R MT1H NIBAN1 NSG1 P4HA2 PCDHGA12 PCGF5 RAB1A SLC35G1 SOX21 TAX1BP3 TDRD7 TMEM47 TOX3 TRANK1 TTC22 TTYH3 UBXN10 UNC5D ZNF81 ZSWIM6

Column: ABR-13-34_Suppl1.pdf-320-CDS1
Genes (39): APBB2 APOB ARHGEF40 B3GNT7 CDK6 CGN DEPTOR DSE DUSP3 FFAR2 GPRC5A HCFC1 HIP1 HP1BP3 HPSE2 HS1BP3 IGSF21 IRX5 MAP1A MASP1 MCFD2 MGAM2 NDFIP1 NIPAL1 PCLO PPL PTGER1 PTPRD RFLNA SACK1E SLC46A1 TACSTD2 TMBIM1 TMEM51 TPBG TRIM5 UGT1A4 UGT1A7 UNC13A

Column: ABR-13-34_Suppl1.pdf-321-PNMA8A
Genes (39): ADGRL3 ANKFN1 APOM ARHGAP35 BFAR COL6A3 EHD3 ENPP3 FOXA3 GPR153 GPX8 GUCD1 HNF4A ITGBL1 KANSL1 LRBA MICAL2 MTCL1 MTMR6 NIPAL2 PLPP2 PLXNC1 PP2D1 PROM2 PSORS1C1 RALGAPB RARB SACK1H SDK2 SELENOP SEMA4B SLC16A9 SLC9B2 SOSTDC1 TECPR2 TMEM59L TRAPPC11 UGT1A8 ZDHHC2

Column: ABR-13-34_Suppl1.pdf-322-PDX1
Genes (40): AOX1 ARMCX3 BRI3 CD33 CRYBB1 CRYL1 CYP2C18 EVC EXOC4 EXPH5 FLNB FLT1 GALNT6 GPD2 HS3ST2 IRF6 KCND3 KCNMA1 KCNN3 MARCKS MCC OTUD7A PHF2 PLA2G15 PLCE1 POU2AF2 PPP1R11 PRSS12 RAPGEFL1 RBL2 REV3L RHOC SHTN1 SIPA1L3 SORT1 STAT3 TPPP UBXN7 UGT2B15 VPS13C

Column: ABR-13-34_Suppl1.pdf-323-EEF2
Genes (40): ABCA8 ADAMTS15 ALS2 ANKH ANO5 API5 BDP1 BNIP5 CA12 CDKN2AIP CHMP2B CUL5 ELF1 ELF3 ELFN2 ENTPD7 FPR2 HNF1B IL31RA KLF7 LGALS3 MIDEAS NET1 NPY4R2 NUDT12 PLA2G4A PRKG1 RANBP2 SEC14L4 SHLD2 SLC1A4 SLC35A2 SLC37A2 SLC45A4 SOX5 SYT4 TICAM1 TMED10 TOB2 TRPA1

Column: ABR-13-34_Suppl1.pdf-324-PLEKHB1
Genes (43): ASPH BCL2L15 C1orf21 CD93 CDR2L CDYL CMTM4 ENTPD5 ESRP1 FAIM2 FBXO21 FRK FTO GLI3 GLUD2 GTF2A1 HIF1A HIGD1A HPS6 IBTK KCNMB1 KDM4A MYRF NDST4 NPTN PIK3CG RAB5A RDH10 RETREG1 RIMOC1 RLIM RNF128 RNF141 SLCO2A1 SOCS6 SPRYD3 SSC5D TBC1D2B TMEM151A TNRC18 TRIM44 UGT1A5 ZBED4

Column: ABR-13-34_Suppl1.pdf-325-EPIST
Genes (37): ADAMTS8 CKMT1A CKMT1B DOK4 EIF3A EXOC8 FCGBP GABRB3 GMPR HEPACAM2 ILRUN KLF5 LANCL1 LARGE1 LRRC73 MAP1S MAPK9 MFSD6L NAPEPLD NNT PCDHGA10 PER3 PKP2 PSCA PTGIS PTPRN2 S100A12 SERINC2 SIAH2 SLC39A11 SSTR1 SUSD6 TMEM121 TOR1AIP1 TRIM32 ZCWPW2 ZNF608

Column: ABR-13-34_Suppl1.pdf-326-LINC02984
Genes (37): ACVRL1 ARNT ARNT2 BRD3 CCDC30 CDC50B CFTR DLG5 ECRG4 ELANE FCER1A FGD6 GFPT1 GLP2R HIVEP2 KLK11 LNPK LRRC8E NSG2 OSBP PDGFD PGM1 PHGR1 PLB1 PPP1R15B PPP2R5A RAB7B REG4 SERAC1 SERTM2 SMPD3 SP2 SUOX TFCP2L1 VNN1 XRN1 ZFP41

Column: ABR-13-34_Suppl1.pdf-327-CYTH3
Genes (38): ARL14 CLRN3 CTSS FAM222A FRY FUT6 GJB2 GLIS1 HSPG2 JMY LGALS4 LGALSL LRRK1 LRRN4CL MAP9 MAPK14 MAPKAP1 MIER3 NIBAN2 NLRX1 NR3C2 OMD PCDH19 PDLIM5 PFKFB2 RNF130 SAP30L SDC2 SLC31A1 SLC9A6 SLITRK6 TAB3 TENM2 TRAK2 TRIM40 TTLL5 VPS35 ZNF646

Column: ABR-13-34_Suppl1.pdf-328-ZNF618
Genes (35): ABCA1 ATP1B1 CCL11 CD9 CDHR5 CHRNA7 CMKLR1 FAM20C GPR82 HNF4G IFT54 JPH1 KLHL28 LILRA6 LMBRD2 LSAMP LUM MGAT1 MUC3A MXD1 MYOCD NACC1 PARG PDZRN3 RAPGEF5 RNF11 SGK3 SLC26A9 SMG6 TBC1D20 TLE4 TRAK1 VAMP3 XPR1 ZNF503

Column: ABR-13-34_Suppl1.pdf-329-GNB1-DT
Genes (43): ABHD4 AHCYL2 AMBRA1 ATF7 AZIN1 CD164 CD55 CDK2AP1 CIC CIMIP2C CPVL CSF2RB DDAH1 DIRAS1 DNAJC3 EPB41L1 FA2H FBXL13 GGT6 GNAO1 GSDMA GTPBP1 JPH2 KY LONRF3 LPCAT3 MTPN NCSTN PABPC5 PAM PRLR RIMS1 SCCPDH SEMA3E SLC12A8 SLC1A1 SLC33A1 SLC4A4 SLC71A1 STAU1 TBX3 TNXB XPO7

Column: ABR-13-34_Suppl1.pdf-330-BCAR3-AS1
Genes (39): AJAP1 ANXA10 C5AR2 CALU CAMK2N1 CHN2 CHRFAM7A CREBL2 DCTN4 DGCR2 DISP2 DYNC2H1 F2R FHIP1A GALNT7 GJB1 GKN1 GOLM1 GPBAR1 KIF1A LEMD3 LFNG MBD5 MCTP1 METTL24 NIPBL PDCD6IP PLA2G10 PTPRF RALBP1 RERE RPGRIP1L S100P SLC39A14 SNAI2 SVOP TMEM252 YES1 ZEB2

Column: ABR-13-34_Suppl1.pdf-331-ABCB10
Genes (44): ACER2 AHNAK2 APH1A ASPHD2 C1QC C6orf132 CLDN23 CLINT1 COL8A2 DIXDC1 FUCA1 GASK1B GATM GPC6 GULP1 IRAG1 KIF1B LIPA LRATD1 MITF MUC13 MUC5AC NAA30 NDRG1 OGFRL1 PHKB PPP1R1B PRKCI PRR15L RBM43 SACK1B SCAMP5 SCN2B SERTM1 SLC26A3 SPAG9 SPATA2 STK24 TANC1 TEK UBR3 UNC80 ZBTB33 ZSCAN22

Column: ABR-13-34_Suppl1.pdf-332-CAND1
Genes (40): ACSL5 APOBEC3C C1orf226 CAPN8 CASS4 CDCP1 CPEB3 DISC1 DNAH3 DST EIF2AK3 EIF4E3 GPA33 KCTD14 KIF21A MAGI1 MAN1C1 MARCHF8 MMRN1 NDUFS1 OASL ONECUT3 PCYT1A PDE12 PLCH1 PRRC1 PTK6 PYGB QSOX1 RGMA RORA SLC10A7 SLC9A2 TM4SF4 TM9SF3 TMEM54 UGT1A1 VSTM2L WLS ZNF689

Column: ABR-13-34_Suppl1.pdf-333-HNRNPUL1
Genes (43): ACAP2 APBA1 ASAP3 B3GNT3 BRD10 CILK1 CNNM4 EDAR FOXJ2 GCOM1 GNA13 HEG1 IGF2R KIF13B MANEA MFAP4 MPV17L NDST2 NTN4 OGDH PPP1R3B PRRC2C PTPN5 RASAL2 RBM27 RNF223 RSBN1 RTF1 SCAMP2 SECISBP2L SHISAL1 SNX29 SOWAHA TBC1D9B TMEM263 TMEM86A TNIK TRRAP UFL1 VDR VWA3B WDR31 ZDHHC9

Column: ABR-13-34_Suppl1.pdf-334-MSLN
Genes (38): ABCG2 ARHGEF28 B3GNT6 BCO1 CDC42EP4 CFH CHD5 CLEC10A CTNNA1 DAPK1 DNAJC10 EHF ERN1 FIBIN FOXQ1 GPNMB IFIT2 KLF4 LGALS3BP MGAM NECTIN3 P3H2 PCDHGB5 PGR PLEKHM1 POF1B PPP4R3B PROM1 RAB36 SCYL2 SERINC1 SGCB SLAMF9 SLC16A1 SMIM14 TMEM50A WDR82 ZNF710

Column: ABR-13-34_Suppl1.pdf-335-TMEM150
Genes (37): ADAM10 ARL5A BEND7 BLTP1 C13orf46 CACUL1 CLSTN1 COL14A1 DNAJC14 EFNB1 ENPP2 ERN2 EXOC6B FANK1 FFAR4 FKBP9 FRRS1L GCNT3 H6PD KCTD12 LMBR1 MCMBP MIA3 NALCN PIP4K2C PLEKHS1 RBM15B RHPN2 RNF185 ROBO2 SCG2 SH2D4A SUCLG2 TICAM2 ZFHX3 ZNF488 ZNF747

Column: ABR-13-34_Suppl1.pdf-336-MIR937
Genes (41): ACBD5 AGR2 ALDH3B1 BTBD1 CDKN2B CMPK1 DAZAP2 DCAF7 EEIG1 EIF4G3 EMB EPHX4 FAM171B FZD6 H1-0 HYAL1 INPP5A ITGB1 JAK1 KLHL20 KMT2D LRRC25 LRRC58 LTBP1 MALL MB21D2 POSTN PTPN11 RORC SARM1 SHISA3 SMURF1 TGFA TM9SF1 TNKS2 TTC5 UBXN2B VWA2 WFDC2 WNT4 ZG16B

Column: ABR-13-34_Suppl1.pdf-337-WAPL
Genes (38): ACP3 ANO1 ASAH1 CHL1 CLCA1 CNGA3 CXCR1 DNMBP FAABTP FAM135A GREM1 HACD3 HBP1 HPGD HSD11B1 INAVA ITGB4 LMBRD1 LTN1 MN1 MS4A6A RGS18 RTN4 SH3PXD2B SHH SLC8A1 SULT1B1 TAB2 TRIM4 TRIOBP TRNP1 TSPAN5 USF3 USP34 VPS26C ZFP36L2 ZMAT3 ZNF217

Column: ABR-13-34_Suppl1.pdf-338-LOC100506
Genes (44): ADGRE1 AGR3 BACH1 C1orf116 CBL CCDC149 CCNY CD163L1 CD2AP DCN DMBT1 FCHO2 FGL2 GPRIN2 GRIA1 KDELR3 KDM3B KIAA1191 KRAS LAPTM4A MAL2 MAN1A1 MGAT5 OAS3 PIK3C2B PROK2 PTK2 PTPRG RECK RGP1 RHBDL2 RMND5A S100A6 SDK1 SHPRH SLC71A2 SMG8 TMEM171 TMEM248 TPP1 UBE3A UBE3C UBTD2 ZNF275

Column: ABR-13-34_Suppl1.pdf-339-MFHAS1
Genes (36): ABCG1 ACTR2 ALOX15 BACE1 BCAS3 BLTP3B CCDC89 CTSO CTTNBP2 DAP DYNC1H1 ELAVL4 FAM110C GALNT2 GLI2 HPGDS IDE KCNK10 LRRC8A MIMS2 MINDY2 NGEF PHACTR4 PIK3CB PLPP3 PTAFR PTPRB RFFL RSAD2 SGPP2 SHROOM4 SLC16A4 SLC30A4 SRPRA TPSB2 USP46

Column: ABR-13-34_Suppl1.pdf-340-RIMKLA
Genes (39): ABCC1 ACE ATP8B1 AXIN2 B3GALT4 BBS12 BTBD3 CCDC170 CDC14B CYBB DNAJB9 ELF4 ETV1 FGD4 FOLR2 FXYD3 HIVEP3 LRRC66 MEX3D MICAL2 MINDY1 MOXD1 PLCL2 PLEC PPP3CA PTGS1 RAP2B RHOBTB1 RP2 SERINC5 SH3BP5L SLC29A3 STEAP3 TANC2 TES TSPAN1 VPS41 ZNF213 ZNF322

Column: ABR-13-34_Suppl1.pdf-341-LOC100132
Genes (37): ADGRF1 AOC1 ARL1 ATP11B COL8A1 DHRS9 FCGR2A FOXF1 GALNT4 GOSR2 GPR141 GRK5 H3C6 ITGB6 MFAP5 MYD88 NEK6 PDCD1LG2 PLCXD2 PRR15 PRUNE2 RALB RHBDD1 RSPO2 SEC23IP SEPTIN11 SETD7 SIX4 SLC10A3 SLC35E1 SNX12 SPTBN1 TPSD1 TSPAN8 VSTM2A ZDHHC3 ZNF792

Column: ABR-13-34_Suppl1.pdf-342-SLC6A6
Genes (40): A2M ALDH1A3 B3GNT5 BHLHE41 BLZF1 CADPS DAB2IP DTWD2 EDIL3 EDN3 ELN EML1 EPHA10 GFRA2 GRAMD4 HECW1 IGFBP5 IREB2 ITGB8 KCNE3 KLHL27 LRIG1 LRP4 MBNL3 MUSK NECTIN4 NYNRIN PBX1 RB1 RCAN2 SERPINB5 SLC16A2 SLC24A3 SLC30A5 SOWAHC SRCAP TCF20 TIMP2 TTC28 WIZ

Column: ABR-13-34_Suppl1.pdf-343-COPB2
Genes (40): AHCYL1 ATP10B CCRL2 CDC50A CEACAM6 CHRDL2 DESI2 ERCC4 ESYT3 FGD5 GRAMD2B HERC2 HHIP HTR2A IL20RA IYD KITLG KLF13 LTBP2 NIPAL3 NLRP3 NRG1 NUMB PCSK6 PGAP4 RAB27B RAB3B RALGAPA2 SLC44A1 SLC9A1 SNTB2 SP3 SRPK2 SYNJ2 TBC1D5 TBXAS1 TCN2 TMEM100 TMEM164 TRAM1

Column: ABR-13-34_Suppl1.pdf-344-NTN1
Genes (38): ACTN4 BCOR C14orf132 C3orf80 C9orf152 CANT1 CHPF CX3CR1 DCAF12 EGFR FCGR3B GLYR1 GPC4 H2AC6 HERPUD2 INO80 ITGB5 KAZN LMTK2 LYSMD3 MID1IP1 NWD1 PCYOX1 PDXDC1 RAB3GAP2 SAXO1 SELENON SLC16A14 SLC35C1 SLC45A3 SSH1 STOX2 SUCNR1 TYRP1 UBE4B UNC5B XK XYLT1

Column: ABR-13-34_Suppl1.pdf-345-RBM12B-A
Genes (32): ADA2 ADH1C ADIPOR1 ANKIB1 ARHGAP32 BCAN BTC CCPG1 CDC73 CRISPLD2 DIP2B DR1 DYRK2 EHD4 EPPK1 ERLEC1 FAM180A GPR68 KIAA0513 KIAA1549 KIF2A MBOAT2 MGAT2 NFIC PLEKHM3 RNF103 SCNN1A SIGLEC6 TMEM238L TUFT1 WDFY1 ZBTB7B

Column: ABR-13-34_Suppl1.pdf-346-C11orf24
Genes (41): ADO BPNT2 C1QTNF7 CD300C CERT1 CLCN3 CLDN12 CSNK1G1 EEA1 FBN1 FUT5 FZD10 GRAMD1B ITPR1 KLHL24 LAMA2 LRP1 MLPH MS4A4A NID1 NIPA2 NLRP12 NRIP1 OXR1 PAQR8 PEX26 PITPNA PTPRH RAB43 RALGAPA1 RASEF RASGRP4 RHOA SCRN3 SDHC SECTM1 SLC44A4 SPDYE10 TAFA5 TRAF7 ZNF185

Column: ABR-13-34_Suppl1.pdf-347-LOC107987
Genes (37): ARHGAP18 ARSB CADPS2 CAPN9 CCL24 CYGB DLG1 EFHC2 EIF4EBP2 ENDOD1 FBXO34 FEM1C FMOD H3-7 HGF IGF1 LIPH LPIN2 MAGED1 MANSC1 MED13 NCOA1 NPY PARP16 PEAK1 POLK PRSS36 SCG5 SCIN SCUBE1 SNX33 STON2 TMEM98 USP38 XPNPEP2 YIPF6 ZSCAN23

Column: ABR-13-34_Suppl1.pdf-348-LOC101929
Genes (34): C5orf22 CAPN6 CEACAM5 CMTM1 CTSE DIPK1C ETV5 FAT4 GALNT5 GPR27 ITGA9 MTMR8 NSD1 NSF OAF PRKCA PTPRT PURA RAI1 SCARA5 SKIC3 SLC12A2 SLC8A3 SPATA13 SPTY2D1 SREBF2 STRN STX17 SYTL4 TGFBR2 TMCC3 TRERF1 VCAN ZSCAN20

Column: ABR-13-34_Suppl1.pdf-349-FAM171A1
Genes (39): ABAT ADGRA2 AGT ARFGEF2 BCAS1 BTBD7 BTBD9 COL4A6 CREBRF ELK1 EPDR1 FARP2 FBLIM1 FGFR2 FRMD4B GDNF ITPR2 LRRC41 MAPK6 MUC1 NEO1 PAPPA2 SH3D19 SH3PXD2A SH3RF1 SLC41A2 SLC5A1 SNX19 SPATA18 SPG11 SPOPL TJP1 TLN2 TMC5 UBN1 USP54 YPEL2 ZNF148 ZNF561

Column: ABR-13-34_Suppl1.pdf-350-SDCBP
Genes (35): ANKRD50 ARFGEF1 BAZ2A BICRAL C6orf89 CDKL5 CROT DDX60 FAM124B FAM8A1 FYCO1 GNA11 GORASP2 GPR63 HACD4 HGSNAT KALRN KCNK2 LYZ MTCL2 MTF1 NBEAL1 P2RY13 PIK3C2A PIRT PRKAR2A RAB3GAP1 RAB44 SOS2 SPTLC2 TAOK3 TMEM61 UNC5C YIPF4 ZBTB7C

Column: ABR-13-34_Suppl1.pdf-351-CPD
Genes (40): ACKR2 ANTXR1 ARHGAP26 CASZ1 CERS6 COL17A1 CTBS FBN2 FBXL4 GAB2 IL1R1 JOSD1 KDM1B KDM5B LILRB5 LRP6 LYST MED21 MON1B NCR3LG1 PDE4A PLEKHA6 PPFIBP1 QNG1 RSF1 SGCD SLC46A3 SPON1 SPRED1 SYNPO TEX2 TLR8 TM9SF2 TMF1 TXNRD1 UGT1A10 WIPF2 ZBED1 ZDHHC5 ZHX1

Column: ABR-13-34_Suppl1.pdf-352-NOMO3
Genes (41): AHNAK APC ARHGAP6 ARPP19 BPTF CD209 CD84 COBL CPEB4 DNASE1L1 EEIG2 EPS8 ERBB3 F2RL1 FERMT1 GOLPH3L HEXB KAT6B MAML1 MAN2A1 MIGA1 MS4A7 MYOF NCOA3 NHSL3 PHACTR2 PIEZO2 PLEKHB2 PLS1 RAB35 RAB7A RASD2 SDE2 SHISA2 SHROOM3 SMAD5 SYTL2 TPSAB1 WASHC5 WSCD2 ZNF526

Column: ABR-13-34_Suppl1.pdf-353-MGRN1
Genes (38): AKAP13 ARHGAP1 ARHGAP42 ASDURF BLTP3A CPED1 CRYBG3 CXCR2 DOCK1 FAM114A1 FOXO4 GAL3ST4 GAREM1 GAS7 GREB1 HRH1 KATNIP KCNH1 LEPROT LRRC31 MAFB MECOM MFSD1 MGA MUC17 NPAS2 PLBD2 RAB11FIP5 RBMXL1 SDR16C5 SIGLEC8 SLC25A24 SNX13 TAOK1 TRIP12 TRPM7 USP8 ZKSCAN1

Column: ABR-13-34_Suppl1.pdf-354-HDLBP
Genes (35): AFAP1 AHR ALMS1 ARHGEF17 B3GALT5 BCL9L CAB39 CD163 CSNK1G3 CYBRD1 DACT1 DKK3 FOXF2 GLIS3 GNS GREM2 HR ITGA2 KPNA6 LPAR5 PTGER4 REPS2 ROR1 SAMD9 SEPTIN8 SF3A1 SHOC2 SLK SNX18 SRFBP1 TGFBRAP1 TNFRSF10C TRIM29 TSKU ZNF619

Column: ABR-13-34_Suppl1.pdf-355-BCL2L13
Genes (38): AGPAT1 APAF1 B3GALT2 CCR2 COG5 COPA CXCL16 DHFR2 DIAPH2 DPP8 EFNB2 EXT1 FUT4 GARRE1 GIGYF2 ITGA11 ITGA6 MAGT1 MED13L MMP2 MPZL1 MSR1 MTM1 MYO1E NBL1 NEBL NF1 RAB39A RAI2 REEP3 RNF169 TMEM236 TMTC2 TRIM68 WNK1 XIAP ZFAND3 ZNF106

Column: ABR-13-34_Suppl1.pdf-356-LOC100287
Genes (37): AGGF1 ARHGAP44 B3GNT9 BAZ2B CCDC186 CPNE3 CRK CSF1R EFR3A EGLN1 FER1L6 FHAD1 FOXN3 FUT3 GPR20 HTR7 HUWE1 IDS ITCH ITGB3 KIF16B KMT2C LRFN3 MAPK1 NCKAP5 NCOR2 PITX1 PPTC7 PSKH1 PTPRR RAB6A RNASEL SH3BP4 SLC35D1 TMEM167A TMPRSS4 VGLL4

Column: ABR-13-34_Suppl1.pdf-357-IQSEC2
Genes (37): ALDH1L2 BMPR2 CAPN5 CCR3 CD68 CFAP126 CNTN4 CUX1 DCAF10 EIF2AK4 FAM131B FHL2 GALNT17 IL5RA KAT6A KIT KREMEN1 LRP5 MMGT1 PCSK1 PLCD3 PPP1R3D PRKAR1A PRR14L RAB5C RASA1 RSPH3 SLC35E4 SLC36A1 STAG2 STS STXBP5 SYT13 VPS13D ZDHHC20 ZFYVE16 ZFYVE9

Column: ABR-13-34_Suppl1.pdf-358-KLF9-DT
Genes (33): AFF1 APPL1 ARFGEF3 ATF7-NPFF BSDC1 CNOT1 CREB3L1 CTDSPL DDI2 F13A1 G3BP2 GLCE GNB1 HIVEP1 HMCN1 HMGXB4 ICMT IPO11 KIF3B LGR4 LONP2 MFAP3 MSH3 MYO10 PKDREJ RPRD2 RPS6KA2 SEC24A SMCR8 TET2 TXNDC16 UBL3 UEVLD

Column: ABR-13-34_Suppl1.pdf-359-P2RY14
Genes (38): AGAP1 AGPS ARHGAP19 BBX C3AR1 CARD6 CCR1 CD302 CEP104 CREBBP EDEM3 FNDC3B FOXO3 FPR3 GALNT10 HHAT IL33R IQGAP2 IRS1 KDM5A MEGF9 OCRL POGK PUM1 REST RPS6KA3 SEL1L TBC1D8B TCF21 TIRAP TLR4 TLR5 TMEM131 TNFRSF21 VSIG4 ZMPSTE24 ZNRF3 ZYG11B

Column: ABR-13-34_Suppl1.pdf-360-ATP10D
Genes (35): ANKRD17 ARHGAP21 ATP2A2 ATP9A CHTF8 CNNM1 DERPC EIF2AK2 ERC1 EVI5 F2RL2 FRS2 HECTD1 MRC1 NCOA2 PLXNB2 PTGFRN RAPH1 RNF13 SHISA6 SLC49A4 SLC6A20 SNX9 TRAM2 TRIL TRIQK UBR1 USP32 USP9X VANGL1 VPS13B WSB2 ZNFX1 ZNRF2 ZXDB

Column: ABR-13-34_Suppl1.pdf-361-LDLRAD4
Genes (36): ABLIM1 AFF4 AP3B1 ATXN1 CDK15 CREG1 CTDSP2 FNDC3A GNAQ KCNK15 KIF13A MIEF1 MS4A2 NBR1 PALS1 PARP4 PCDH1 PCDH18 PDZD9 RIN2 RNF111 SBF2 SCAMP1 SEZ6L SGMS1 SLC17A5 SMG1 SP1 SPEN TLR1 TMED7 TMOD3 TRIM58 VWA5A ZC3H7B ZFP91

Column: ABR-13-34_Suppl1.pdf-362-FZD1
Genes (31): ACBD3 ADORA3 ARF3 ATXN1L CHMP3 CLIP2 CMIP CREB3L2 DUSP18 FAM120A FNIP2 GPR137B GPR34 GSK3B ITPRIPL2 KCNJ5 LARP1 LPCAT2 MPEG1 MR1 NDNF PARD3B PDZD8 PLXNA2 PTGER2 RAB10 RAPGEF2 SPATS2L TCP11L2 TMCC1 UTP14C

Column: ABR-13-34_Suppl1.pdf-363-MIR6084
Genes (32): ADAM9 ARPIN BCL9 C1orf105 CANX CAST CDSN CHM CLC CRACD CSNK2A3 DIO2 DNAJC13 ECM1 ERCC6 GPR19 HIPK1 ITFG1 KLHL9 MAML3 MBTPS2 MTDH NCOR1 PAPPA PIAS1 PLXDC2 POFUT4 SLC35A5 TCF12 TLR7 WASL ZXDA

Column: ABR-13-34_Suppl1.pdf-364-ASXL2
Genes (27): ACVR1 ADAR ATF6 BIRC6 BRPF3 CLTC CTNND1 FAT1 KCNK1 KCNS2 KLF3 LAMP2 LUZP1 MXRA5 NFIX PCDHGC3 PHETA2 POFUT3 PREPL PTPRK SLAIN2 SLC2A10 SLC2A13 SLCO2B1 TCF7L2 TRIM2 YIPF5

Column: ABR-13-34_Suppl1.pdf-365-PLAT
Genes (28): ABHD2 ADCY9 ALG11 ATRN CAP1 CDC42BPB CEP350 DAG1 ERGIC1 FBXL14 GJD3 GNPTAB HEATR5A HELZ IQGAP1 ITGAV LHFPL2 MAGI3 MFSD6 MYO1D N4BP1 PDPK1 PTCH1 SLC25A43 SLC2A9 SLC40A1 SLC9D1 ZNF623

Column: ABR-13-34_Suppl1.pdf-366-SEC24D
Genes (33): ADGRF3 AMER1 ANKRD36B ARHGAP5 ASAP2 B4GALT5 CPA3 DENND4C DOCK7 FMN1 FOXO3B FRYL GAN GCSAML GOLIM4 HERC3 ITPRID2 KMT2E MAN1A2 MGLL MSMP NCKAP1 OPHN1 OTUD7B PSD3 PTPN9 RGS7BP ROCK2 TLR3 TMEM127 WDFY3 WWP1 ZBTB38

Column: ABR-13-34_Suppl1.pdf-367-TGOLN2
Genes (27): ARCN1 ARHGEF11 ASH1L BTBD8 CHD9 CLOCK FBXW11 HORMAD2 IL13RA1 LRP10 NAGA NCOA4 PANK3 PDGFRA POMK PPARA SEC31A SGMS2 SPRED2 TEX261 THSD4 TMPPE TNPO1 WDR44 ZBED6 ZBTB7A ZNF609
